Paper: PMC7131892 (part 45 of 222)
Gene lists read by software from the paper's tables and supplementary files (Rummagene). Names were converted to human gene symbols, whatever the organism studied; row order is not kept.

Column: NIHMS1554664-supplement-Sup_DataSet_5.xlsx-GO_AD-Unnamed_130
Caption: top of the list by performing an incremental enrichment analysis (Methods, see Supplementary Data 4–**5**)  Supplementary Data 5 Gene ontologies of brain disorder risk genes based on cMAGMA
Genes (29): ARHGDIA, ATP6V0C, BICD1, BRIP1, CRTC3, DDB2, DNAAF19, DYNC2LI1, EXOC3, FLOT2, FOLR1, GOLGA7B, GPC5, HSPA2, IFNA7, KRAS, LRRC59, MOCS2, MXI1, OSMR, PRPSAP1, PTGER4, RAB6A, SCGB1A1, STARD9, TNFSF12, TRPV4, TTN, UBB

Column: NIHMS1554664-supplement-Sup_DataSet_5.xlsx-GO_AD-Unnamed_131
Caption: top of the list by performing an incremental enrichment analysis (Methods, see Supplementary Data 4–**5**)  Supplementary Data 5 Gene ontologies of brain disorder risk genes based on cMAGMA
Genes (29): ARL3, ATF7IP, B3GNT3, BMAL1, CFAP157, CLN3, CPAP, EPS15L1, GJA1, IFNA14, ITFG2, KAT7, MYF6, OR2A4, PARP14, PDCD6, PFKL, RPL30, SFRP5, SFTPD, SSNA1, STT3A, SUPV3L1, TBCD, TEKT1, TERT, TNIP1, TSSK3, YWHAE

Column: NIHMS1554664-supplement-Sup_DataSet_5.xlsx-GO_AD-Unnamed_132
Caption: top of the list by performing an incremental enrichment analysis (Methods, see Supplementary Data 4–**5**)  Supplementary Data 5 Gene ontologies of brain disorder risk genes based on cMAGMA
Genes (28): AGTPBP1, AP3S1, BCL10, BRAF, CDK9, EIF2S1, EVI5L, GNG13, HPGDS, IFNA13, IST1, KAT6B, LRRK2, MSX2, MYF5, NODAL, PLA2G7, RACGAP1, SAA1, SEPTIN2, SGSH, SPINK5, STK17A, TRAPPC12, TRIM36, VDR, VTN, ZNF365

Column: NIHMS1554664-supplement-Sup_DataSet_5.xlsx-GO_AD-Unnamed_133
Caption: top of the list by performing an incremental enrichment analysis (Methods, see Supplementary Data 4–**5**)  Supplementary Data 5 Gene ontologies of brain disorder risk genes based on cMAGMA
Genes (28): AKAP9, ALPI, ARL13B, ATG7, BBS12, CENPS, CHST15, CPE, DSCC1, EXOC7, FBXO21, FNDC1, GATAD1, GHRL, HNRNPU, IFNA17, KCNA10, KCNB1, LOXL2, MYL2, PPARD, PTPN22, RGS5, RNF26, S100A9, SSB, TNFSF18, TTBK1

Column: NIHMS1554664-supplement-Sup_DataSet_5.xlsx-GO_AD-Unnamed_134
Caption: top of the list by performing an incremental enrichment analysis (Methods, see Supplementary Data 4–**5**)  Supplementary Data 5 Gene ontologies of brain disorder risk genes based on cMAGMA
Genes (28): ANXA2, CLASP2, COPG1, DEDD, DMTN, EGFR, EXT1, FBXL8, GNG11, IFNA4, IL20RB, IL6ST, MAP1LC3C, MBD2, METTL3, MIS18A, NUAK2, NUP54, OPRM1, RANBP2, RGS16, RPL34, RUVBL1, RXRG, TACR3, TAF12, VDR, ZNF365

Column: NIHMS1554664-supplement-Sup_DataSet_5.xlsx-GO_AD-Unnamed_135
Caption: top of the list by performing an incremental enrichment analysis (Methods, see Supplementary Data 4–**5**)  Supplementary Data 5 Gene ontologies of brain disorder risk genes based on cMAGMA
Genes (28): APOBEC3G, ATG9A, CALM3, CHAF1B, COL4A2, CRTAM, DNA2, DNAAF1, E2F7, GABARAP, GNAI1, GPC6, IFNK, IL2RA, KIF15, KLHDC8B, LAMC1, NLRP6, NUP58, SNRK, SRF, STC1, STXBP5L, SWI5, TIMELESS, TNFSF11, TRAK1, TRPM8

Column: NIHMS1554664-supplement-Sup_DataSet_5.xlsx-GO_AD-Unnamed_136
Caption: top of the list by performing an incremental enrichment analysis (Methods, see Supplementary Data 4–**5**)  Supplementary Data 5 Gene ontologies of brain disorder risk genes based on cMAGMA
Genes (28): AGT, AP3M1, APBB1, BMP5, CBR4, CHST6, CKAP4, CLU, DEFA1B, DHX38, GHR, GIP, HAVCR2, HSPA8, ITGB2, LRSAM1, MAP9, NAP1L5, PADI4, PGK2, PTCH1, PTPN2, S100P, SGCE, SLIT2, SMARCAL1, UBXN2B, WNT3A

Column: NIHMS1554664-supplement-Sup_DataSet_5.xlsx-GO_AD-Unnamed_137
Caption: top of the list by performing an incremental enrichment analysis (Methods, see Supplementary Data 4–**5**)  Supplementary Data 5 Gene ontologies of brain disorder risk genes based on cMAGMA
Genes (28): A2M, AGRP, BARD1, CCSAP, COPS5, CRCP, DTX1, EDNRB, EHD1, EIF4A3, GEM, GLRA3, GNAZ, HMGCS1, IQGAP2, KIF6, LAMP1, LMO7, LYG2, M1AP, MROH2B, PPP1CC, PTK7, RNF169, RPL8, SOX12, TKFC, VPS16

Column: NIHMS1554664-supplement-Sup_DataSet_5.xlsx-GO_AD-Unnamed_138
Caption: top of the list by performing an incremental enrichment analysis (Methods, see Supplementary Data 4–**5**)  Supplementary Data 5 Gene ontologies of brain disorder risk genes based on cMAGMA
Genes (28): ACVRL1, BICD2, CEP131, DAP, DNAI2, GATAD2A, HYAL3, IL10, IL6, IRGM, KALRN, KATNA1, KCNC1, METRNL, NRXN2, RASA1, RECQL4, RPL26, SCUBE3, SKA1, SRF, STRBP, TESPA1, TICAM2, TIRAP, TRIM25, TSPYL6, WRN

Column: NIHMS1554664-supplement-Sup_DataSet_5.xlsx-GO_AD-Unnamed_139
Caption: top of the list by performing an incremental enrichment analysis (Methods, see Supplementary Data 4–**5**)  Supplementary Data 5 Gene ontologies of brain disorder risk genes based on cMAGMA
Genes (28): ARHGAP26, BLOC1S4, BRCA2, CHP1, DCAF7, DPYS, DRC3, DYRK1A, EIF4G2, EML5, FAM107A, GBA1, HEPACAM2, IL10RB, MCMDC2, NNT, NR5A1, NUDT5, PDCD4, RBBP4, RC3H1, RNF2, RPL29, TRAF3, UBE2Q1, VEGFA, VMA12, ZNF593

Column: NIHMS1554664-supplement-Sup_DataSet_5.xlsx-GO_AD-Unnamed_140
Caption: top of the list by performing an incremental enrichment analysis (Methods, see Supplementary Data 4–**5**)  Supplementary Data 5 Gene ontologies of brain disorder risk genes based on cMAGMA
Genes (27): ABRAXAS2, AGRN, APOBEC3D, ATXN2L, CAT, CD226, CDAN1, CHID1, CHMP4A, CTSV, DDX6, FBXW5, H1-8, H3-3A, HBEGF, IDH3A, ITGA5, LCP1, MAPT, NTNG2, PEX19, PSMB7, RAMP2, SLC9C1, SNAPIN, SPARC, STOM

Column: NIHMS1554664-supplement-Sup_DataSet_5.xlsx-GO_AD-Unnamed_141
Caption: top of the list by performing an incremental enrichment analysis (Methods, see Supplementary Data 4–**5**)  Supplementary Data 5 Gene ontologies of brain disorder risk genes based on cMAGMA
Genes (27): ADAM10, ALAD, CBL, CEP295, CFAP298, CNST, DYNC2H1, ERCC3, HAND1, HEXIM2, HMGCR, IL18, LSM14A, PIF1, PRELP, RAC1, RAMP1, RPL29, RSPH9, SHARPIN, SNAP47, SVIL, TAF7, TIAM2, TMIGD3, TRPC6, WEE1

Column: NIHMS1554664-supplement-Sup_DataSet_5.xlsx-GO_AD-Unnamed_142
Caption: top of the list by performing an incremental enrichment analysis (Methods, see Supplementary Data 4–**5**)  Supplementary Data 5 Gene ontologies of brain disorder risk genes based on cMAGMA
Genes (27): ADAM8, AP2A1, APIP, ARHGAP39, ARSB, CATSPERD, CDH5, CEP57, FGF1, HMGB2, IFT140, IL6, ITGB4, MMP7, NECTIN1, PKDCC, PLK1, POLG, RABGGTB, RALB, RNF34, RWDD3, SPTY2D1, TAOK1, TRIM34, UVRAG, WNT4

Column: NIHMS1554664-supplement-Sup_DataSet_5.xlsx-GO_AD-Unnamed_143
Caption: top of the list by performing an incremental enrichment analysis (Methods, see Supplementary Data 4–**5**)  Supplementary Data 5 Gene ontologies of brain disorder risk genes based on cMAGMA
Genes (26): ALDOA, BLOC1S5, CATSPER1, CCNF, CD81, CHSY3, CTNND1, F2, FLOT2, HDGFL3, MARCHF7, NPHP3, OTULIN, PNPT1, POLR2D, PRDM9, RAB1A, RFTN2, SMCP, SRR, STC2, TICRR, TSPYL5, TWIST1, USP6NL, ZNF217

Column: NIHMS1554664-supplement-Sup_DataSet_5.xlsx-GO_AD-Unnamed_144
Caption: top of the list by performing an incremental enrichment analysis (Methods, see Supplementary Data 4–**5**)  Supplementary Data 5 Gene ontologies of brain disorder risk genes based on cMAGMA
Genes (26): ARFGAP2, ATPAF2, BRCA2, CCDC69, CIMAP1A, CLN3, CPEB4, ESCO1, FBXO11, FEN1, FIP1L1, GBP5, GPC2, GPER1, HLX, IGFBP7, KCNA6, MAIP1, NDEL1, NEUROG3, PDCD10, PRKAA2, RAD51B, SCRIB, SNAP25, VWF

Column: NIHMS1554664-supplement-Sup_DataSet_5.xlsx-GO_AD-Unnamed_145
Caption: top of the list by performing an incremental enrichment analysis (Methods, see Supplementary Data 4–**5**)  Supplementary Data 5 Gene ontologies of brain disorder risk genes based on cMAGMA
Genes (26): ADIPOQ, ATP1A4, BLOC1S3, CATSPERE, COPS4, FIBP, H3C13, HS3ST5, IHH, IL10, KIF7, KLHL9, LY96, MAT1A, NFIC, OGG1, PGM2, PML, PPFIBP1, PTGIS, RGS18, SSR2, TERF1, TRIM58, WNT5A, WRN

Column: NIHMS1554664-supplement-Sup_DataSet_5.xlsx-GO_AD-Unnamed_146
Caption: top of the list by performing an incremental enrichment analysis (Methods, see Supplementary Data 4–**5**)  Supplementary Data 5 Gene ontologies of brain disorder risk genes based on cMAGMA
Genes (25): ADORA1, BLOC1S2, C6orf89, CENPN, CFAP65, CUL4A, CYP1A1, DOCK1, DTL, H2BC21, HES1, IL6ST, KCTD14, KRT18, MACIR, MEMO1, NACC2, PIK3AP1, PLK1, RBP1, SIK2, SIT1, TGFBR2, WNT1, ZNF621

Column: NIHMS1554664-supplement-Sup_DataSet_5.xlsx-GO_AD-Unnamed_147
Caption: top of the list by performing an incremental enrichment analysis (Methods, see Supplementary Data 4–**5**)  Supplementary Data 5 Gene ontologies of brain disorder risk genes based on cMAGMA
Genes (25): ASAP2, ATM, BCL2L11, CDC42BPG, CHAMP1, COLEC12, COX18, DCAF5, GNAI2, H1-10, IFNA21, IFT57, IFT70B, IL1B, LRP4, MCM7, MYO1A, NOC3L, NPLOC4, PTCHD3, PTPN6, SDE2, TCF23, TRIM46, ULK3

Column: NIHMS1554664-supplement-Sup_DataSet_5.xlsx-GO_AD-Unnamed_148
Caption: top of the list by performing an incremental enrichment analysis (Methods, see Supplementary Data 4–**5**)  Supplementary Data 5 Gene ontologies of brain disorder risk genes based on cMAGMA
Genes (25): APC, BRF1, C1QTNF12, CD1D, CENPV, CLASP2, DISP1, DLG2, DYNC1H1, FOXA2, IL21, MAP1A, NPRL2, PARP1, PLXNA1, POLG, PRC1, PRPF8, RABGAP1L, RNASEH1, RPL9, SERPINA10, STK38, UCN, WBP2NL

Column: NIHMS1554664-supplement-Sup_DataSet_5.xlsx-GO_AD-Unnamed_149
Caption: top of the list by performing an incremental enrichment analysis (Methods, see Supplementary Data 4–**5**)  Supplementary Data 5 Gene ontologies of brain disorder risk genes based on cMAGMA
Genes (25): CABCOCO1, CCN6, CD27, CHAF1A, EIF4E, EIF4G1, ETAA1, FCER1G, GBP5, GOLGA2, HPGD, HTT, IL6, MBD5, MBTPS1, NKX2-2, RAD51D, RASGRP3, RTP3, SART1, SOCS3, SPICE1, SUCLG2, TNNC1, TP53

Column: NIHMS1554664-supplement-Sup_DataSet_5.xlsx-GO_AD-Unnamed_150
Caption: top of the list by performing an incremental enrichment analysis (Methods, see Supplementary Data 4–**5**)  Supplementary Data 5 Gene ontologies of brain disorder risk genes based on cMAGMA
Genes (25): ARK2C, CFAP91, CLINT1, CLK2, COPS3, FOXP1, H3-4, ITGA2, ITGB2, MYO5A, MYO5B, OXSR1, PDPK1, POC1A, POMC, PRIM2, RACK1, RANBP2, RBCK1, RHOC, SCN2A, SMYD3, TAFA3, UPF2, YWHAZ

Column: NIHMS1554664-supplement-Sup_DataSet_5.xlsx-GO_AD-Unnamed_151
Caption: top of the list by performing an incremental enrichment analysis (Methods, see Supplementary Data 4–**5**)  Supplementary Data 5 Gene ontologies of brain disorder risk genes based on cMAGMA
Genes (25): ASAP1, BDNF, CFAP73, CITED2, DFFB, ENDOV, EPB41L5, ERBB2, ESCO1, GABBR2, GCG, HHEX, ID1, IFIT1, IFT70A, MAP9, MMS22L, NAP1L1, RAPSN, S100A1, SIRT3, STIM1, THBS4, TTC23L, TYSND1

Column: NIHMS1554664-supplement-Sup_DataSet_5.xlsx-GO_AD-Unnamed_152
Caption: top of the list by performing an incremental enrichment analysis (Methods, see Supplementary Data 4–**5**)  Supplementary Data 5 Gene ontologies of brain disorder risk genes based on cMAGMA
Genes (25): AMN, BASP1, BCR, CENPX, EGFR, FGF1, FN3KRP, HOOK3, HYAL3, MYO1C, NLRX1, NUP62, RANBP2, RANBP3L, RIPK1, SKI, SOD1, STAT1, TBXT, THRA, THY1, TLX2, TSPYL4, VAV1, XXYLT1

Column: NIHMS1554664-supplement-Sup_DataSet_5.xlsx-GO_AD-Unnamed_153
Caption: top of the list by performing an incremental enrichment analysis (Methods, see Supplementary Data 4–**5**)  Supplementary Data 5 Gene ontologies of brain disorder risk genes based on cMAGMA
Genes (25): ACTL7A, APP, BRSK2, CENPP, CEP112, CHD3, CHMP4C, COLEC12, CTSB, FBXO15, FCRL3, GLIS2, IGFBP2, KIF13B, MTCL1, NRIP1, PDXP, PPARA, RAB8B, RARS1, RASA2, SOD1, STAT1, STRA8, TLR2

Column: NIHMS1554664-supplement-Sup_DataSet_5.xlsx-GO_AD-Unnamed_154
Caption: top of the list by performing an incremental enrichment analysis (Methods, see Supplementary Data 4–**5**)  Supplementary Data 5 Gene ontologies of brain disorder risk genes based on cMAGMA
Genes (24): AKT1, ARRB1, CCK, CDK1, DBN1, DYNC2H1, FNTA, GINS4, GJB2, GNAQ, H3-5, IGFBP4, IGFBP5, KCNB1, KYNU, LRRC14, MICAL3, NUP205, PLAG1, RPL27A, SPG7, SPHK1, TMEM67, TRAF2

Column: NIHMS1554664-supplement-Sup_DataSet_5.xlsx-GO_AD-Unnamed_155
Caption: top of the list by performing an incremental enrichment analysis (Methods, see Supplementary Data 4–**5**)  Supplementary Data 5 Gene ontologies of brain disorder risk genes based on cMAGMA
Genes (25): APP, ARL6IP4, BCL10, CACNG2, CHMP4A, CNR2, DNAJB13, FSHR, H2AX, ITGA11, KIF5A, NAPEPLD, NFE2L2, NIM1K, NPM2, OPA1, PDE6D, PRDX3, RGS14, RPL24, SKA3, SLC6A3, SMARCA4, TERF1, WNT6

Column: NIHMS1554664-supplement-Sup_DataSet_5.xlsx-GO_AD-Unnamed_156
Caption: top of the list by performing an incremental enrichment analysis (Methods, see Supplementary Data 4–**5**)  Supplementary Data 5 Gene ontologies of brain disorder risk genes based on cMAGMA
Genes (25): ABCG5, ADAM23, AGAP1, APOD, AVPR1A, CARM1, CDA, CEP295, CHD2, CHMP1B, DAZAP2, DNAH17, ELAPOR1, GFI1, H1-0, IFT54, MYO7B, NFIB, NPTN, PSMB6, SOS1, STX3, TICAM1, TSSK6, XCL1

Column: NIHMS1554664-supplement-Sup_DataSet_5.xlsx-GO_AD-Unnamed_157
Caption: top of the list by performing an incremental enrichment analysis (Methods, see Supplementary Data 4–**5**)  Supplementary Data 5 Gene ontologies of brain disorder risk genes based on cMAGMA
Genes (24): ARHGAP27, CENPS, CXCL17, DCTN1, DYNLT4, EIF2B5, EMILIN1, EPHA4, FAM161A, FCER1G, GEN1, GNPAT, HDGFL3, ITGB6, MAML2, POLE3, RORC, SLAMF6, SMG1, SMO, TAC3, TSPYL1, WDTC1, YWHAB

Column: NIHMS1554664-supplement-Sup_DataSet_5.xlsx-GO_AD-Unnamed_158
Caption: top of the list by performing an incremental enrichment analysis (Methods, see Supplementary Data 4–**5**)  Supplementary Data 5 Gene ontologies of brain disorder risk genes based on cMAGMA
Genes (24): ADA, BMERB1, CATSPER4, CCN1, CHRNA1, CIZ1, CRYAA, DDX19B, DUSP10, DYNLT2B, EIF2AK4, EIF4ENIF1, ERN1, GABARAP, HMGB1, ITGA4, MAPKAPK2, PNOC, PRM1, RAB8A, RGS12, RRAGC, SNCA, WLS

Column: NIHMS1554664-supplement-Sup_DataSet_5.xlsx-GO_AD-Unnamed_159
Caption: top of the list by performing an incremental enrichment analysis (Methods, see Supplementary Data 4–**5**)  Supplementary Data 5 Gene ontologies of brain disorder risk genes based on cMAGMA
Genes (23): ACADM, ARHGAP35, CISD2, CTSS, DCTPP1, FSCB, IPO4, ITGAV, KDM5B, KIF5B, LGALS9, PCBP2, PLK1, PSMA5, RIPK3, RPL13, RUVBL1, SHKBP1, SOX13, SPTBN1, SSRP1, WDR19, WT1

Column: NIHMS1554664-supplement-Sup_DataSet_5.xlsx-GO_AD-Unnamed_160
Caption: top of the list by performing an incremental enrichment analysis (Methods, see Supplementary Data 4–**5**)  Supplementary Data 5 Gene ontologies of brain disorder risk genes based on cMAGMA
Genes (24): APH1B, ARTN, ATM, CACNB3, CD3G, CDK2AP2, CFAP43, DTL, DYNLL2, ELANE, FOXA1, HMGCL, HSPD1, KALRN, PGLYRP4, PLK2, PPA1, PTAFR, RTN4, TMEM179B, TOP3A, TPPP, U2AF1, XRCC2

Column: NIHMS1554664-supplement-Sup_DataSet_5.xlsx-GO_AD-Unnamed_161
Caption: top of the list by performing an incremental enrichment analysis (Methods, see Supplementary Data 4–**5**)  Supplementary Data 5 Gene ontologies of brain disorder risk genes based on cMAGMA
Genes (23): BMPR1B, CHEK1, CHTOP, CRTC2, CTNNB1, FANCD2, FN1, FOS, FOXJ1, GNRH1, GPATCH3, IDH2, MORF4L1, NAP1L5, OXCT2, PRNP, PROX1, RAB13, RACGAP1, S100A9, SLC2A1, SRP68, TCF4

Column: NIHMS1554664-supplement-Sup_DataSet_5.xlsx-GO_AD-Unnamed_162
Caption: top of the list by performing an incremental enrichment analysis (Methods, see Supplementary Data 4–**5**)  Supplementary Data 5 Gene ontologies of brain disorder risk genes based on cMAGMA
Genes (23): ARID1A, CDKN2A, CEP120, CNOT7, CPSF4, DRC8, H2BC26, ITGB7, KIN, MAP3K10, MAPT, MYO1H, NACC1, NFKBIZ, PDIA6, PGP, PSG6, RAB26, S100A12, SERPINC1, STAT1, TBC1D24, TSPYL6

Column: NIHMS1554664-supplement-Sup_DataSet_5.xlsx-GO_AD-Unnamed_163
Caption: top of the list by performing an incremental enrichment analysis (Methods, see Supplementary Data 4–**5**)  Supplementary Data 5 Gene ontologies of brain disorder risk genes based on cMAGMA
Genes (23): ATG4B, CDC42EP3, CKAP5, COPS7B, CR1, GSN, H2AX, H4C16, INAVA, ITGAX, JUNB, KCNF1, NENF, NT5C1B, ODAD2, PIK3R1, RAD17, TNNT2, TRAF3, TSSK6, TXNDC8, TXNDC9, U2AF1L4

Column: NIHMS1554664-supplement-Sup_DataSet_5.xlsx-GO_AD-Unnamed_164
Caption: top of the list by performing an incremental enrichment analysis (Methods, see Supplementary Data 4–**5**)  Supplementary Data 5 Gene ontologies of brain disorder risk genes based on cMAGMA
Genes (23): ADM, ARHGAP25, ATF5, CENPW, CFAP44, CLDN1, GNRH1, HDLBP, IFI16, IFT54, JAKMIP2, MAPK12, MTCL1, NR0B2, NUGGC, PRM3, PROX1, RBMS1, RXFP1, SKAP1, SRSF2, TCF21, UBA3

Column: NIHMS1554664-supplement-Sup_DataSet_5.xlsx-GO_AD-Unnamed_165
Caption: top of the list by performing an incremental enrichment analysis (Methods, see Supplementary Data 4–**5**)  Supplementary Data 5 Gene ontologies of brain disorder risk genes based on cMAGMA
Genes (23): AHSG, AIM2, APOA1, ATM, BCL2, CLTC, ENO4, FYRD1, H3C14, IFNA5, KAZN, MYO1D, NAXE, NSG1, NXF1, PARK7, PDCD6IP, PGF, RANBP3L, SERPINB4, TNP2, TRIM21, TSSK1B

Column: NIHMS1554664-supplement-Sup_DataSet_5.xlsx-GO_AD-Unnamed_166
Caption: top of the list by performing an incremental enrichment analysis (Methods, see Supplementary Data 4–**5**)  Supplementary Data 5 Gene ontologies of brain disorder risk genes based on cMAGMA
Genes (23): CACNA1A, CAPZA1, CETN1, EME1, FADS1, GPX1, GTF2E2, H2BC18, HCN1, IFNA16, IL17RC, KPTN, MAGOH, MAP3K5, MSX2, PARP10, PPARG, PRL, SKP2, STARD10, STXBP5, TTLL6, VAMP5

Column: NIHMS1554664-supplement-Sup_DataSet_5.xlsx-GO_AD-Unnamed_167
Caption: top of the list by performing an incremental enrichment analysis (Methods, see Supplementary Data 4–**5**)  Supplementary Data 5 Gene ontologies of brain disorder risk genes based on cMAGMA
Genes (23): CDKN2A, CHEK1, CREB1, DCDC2C, DDX42, DLC1, FEM1C, GORAB, H1-8, H3C15, IRAK4, KLHL21, LGALS8, MFF, NPM2, PKHD1, PRKCD, PYDC2, RASEF, RCC2, SLC6A3, SP3, TRIM5

Column: NIHMS1554664-supplement-Sup_DataSet_5.xlsx-GO_AD-Unnamed_168
Caption: top of the list by performing an incremental enrichment analysis (Methods, see Supplementary Data 4–**5**)  Supplementary Data 5 Gene ontologies of brain disorder risk genes based on cMAGMA
Genes (23): ALDH1A1, APAF1, ATG12, CATSPERZ, CCDC66, CD46, CNR1, DONSON, FBP1, HAP1, HMGA2, HSPG2, IFNK, INS, ITGAM, NAP1L4, NUDT16, NUP35, OTUD4, SPTY2D1, STOX2, TRIM22, ZNF830

Column: NIHMS1554664-supplement-Sup_DataSet_5.xlsx-GO_AD-Unnamed_169
Caption: top of the list by performing an incremental enrichment analysis (Methods, see Supplementary Data 4–**5**)  Supplementary Data 5 Gene ontologies of brain disorder risk genes based on cMAGMA
Genes (23): ASB15, BCL10, CHAF1B, CLDN3, CLEC12B, CNIH2, CNOT7, FAN1, FES, GAPVD1, ITGA2, IWS1, KRAS, MST1, PDCD4, PRDX1, RDH10, SGIP1, SLC26A6, TSPYL5, UBA52, YWHAG, ZEB1

Column: NIHMS1554664-supplement-Sup_DataSet_5.xlsx-GO_AD-Unnamed_170
Caption: top of the list by performing an incremental enrichment analysis (Methods, see Supplementary Data 4–**5**)  Supplementary Data 5 Gene ontologies of brain disorder risk genes based on cMAGMA
Genes (22): ARG1, ARHGAP12, ARL6IP1, ASB10, CDC42BPB, CDK5R1, CGAS, CNN3, FBXO4, GRK5, GTF2H5, ITGA10, MEN1, NPM1, PTMS, RPS3, SKA2, STAT5B, TAS2R43, TBX2, THOC7, VCP

Column: NIHMS1554664-supplement-Sup_DataSet_5.xlsx-GO_AD-Unnamed_171
Caption: top of the list by performing an incremental enrichment analysis (Methods, see Supplementary Data 4–**5**)  Supplementary Data 5 Gene ontologies of brain disorder risk genes based on cMAGMA
Genes (21): ARHGAP42, ATP1B1, CFAP206, FOXO3, GEN1, HSPA4, IFT122, IL18, IRAK2, KCNC2, MX2, OPA1, PLA2R1, PRDX6, PRSS23, RAET1E, SFMBT2, SH3PXD2B, TBX4, TNRC18, TONSL

Column: NIHMS1554664-supplement-Sup_DataSet_5.xlsx-GO_AD-Unnamed_172
Caption: top of the list by performing an incremental enrichment analysis (Methods, see Supplementary Data 4–**5**)  Supplementary Data 5 Gene ontologies of brain disorder risk genes based on cMAGMA
Genes (19): ATP10A, BHLHE40, CEP57, DLG5, ESYT2, GAS2L1, KCNH1, LIAS, MAP6D1, NPPA, PPP1R9A, RECQL4, RPS9, RUVBL2, SGSM1, SLBP, SPP1, SYK, VIPAS39

Column: NIHMS1554664-supplement-Sup_DataSet_5.xlsx-GO_AD-Unnamed_173
Caption: top of the list by performing an incremental enrichment analysis (Methods, see Supplementary Data 4–**5**)  Supplementary Data 5 Gene ontologies of brain disorder risk genes based on cMAGMA
Genes (19): ABCE1, ABCG8, ADAM8, BCL2, CCN2, FGF23, H3C13, INHBA, ITIH2, KCNE2, KIF18B, LRWD1, MAPK15, PCBD1, PRKACG, STK38L, TBC1D2B, TUT4, UCP2

Column: NIHMS1554664-supplement-Sup_DataSet_5.xlsx-GO_AD-Unnamed_174
Caption: top of the list by performing an incremental enrichment analysis (Methods, see Supplementary Data 4–**5**)  Supplementary Data 5 Gene ontologies of brain disorder risk genes based on cMAGMA
Genes (19): ADAM17, CALM2, CDC42EP5, CLEC4E, CLOCK, DNMT3A, FBXO4, FOSL1, HCRT, KATNA1, MORC3, NPM1, PPL, PRTG, RPS7, SLU7, TOP1MT, TSSK1B, TWIST1

Column: NIHMS1554664-supplement-Sup_DataSet_5.xlsx-GO_AD-Unnamed_175
Caption: top of the list by performing an incremental enrichment analysis (Methods, see Supplementary Data 4–**5**)  Supplementary Data 5 Gene ontologies of brain disorder risk genes based on cMAGMA
Genes (19): AMFR, CAMK4, CEP97, CLEC4D, DBF4B, FKBP1B, GOLGA2, H2BC21, HAVCR2, HSD11B2, ITGA9, KIF24, MIOS, PPM1N, PRNP, RHOH, STIL, TGOLN2, TJP2

Column: NIHMS1554664-supplement-Sup_DataSet_5.xlsx-GO_AD-Unnamed_176
Caption: top of the list by performing an incremental enrichment analysis (Methods, see Supplementary Data 4–**5**)  Supplementary Data 5 Gene ontologies of brain disorder risk genes based on cMAGMA
Genes (19): AP1G1, BCL11A, CD36, CD3D, FES, GLRA3, H1-10, ITGB1BP1, ITGB2, MAPT, NOL6, RBBP4, RGS14, RPL4, SDC4, SPARCL1, TNP2, WEE2, ZFP36L2

Column: NIHMS1554664-supplement-Sup_DataSet_5.xlsx-GO_AD-Unnamed_177
Caption: top of the list by performing an incremental enrichment analysis (Methods, see Supplementary Data 4–**5**)  Supplementary Data 5 Gene ontologies of brain disorder risk genes based on cMAGMA
Genes (19): CAV3, CHP1, CTNNAL1, CYRIB, DMP1, GPRC5B, HRAS, LMNA, LRP11, MAP3K7, NFIA, OSMR, PRPS1L1, PURA, SNAI1, SRR, TBC1D10B, THBD, TSC1

Column: NIHMS1554664-supplement-Sup_DataSet_5.xlsx-GO_AD-Unnamed_178
Caption: top of the list by performing an incremental enrichment analysis (Methods, see Supplementary Data 4–**5**)  Supplementary Data 5 Gene ontologies of brain disorder risk genes based on cMAGMA
Genes (19): AGT, ANGPTL4, CALR, CD8A, CPSF2, DNAJC15, EPCAM, GNA12, GPS1, MEPE, NME1, NOD2, PTH1R, S100A11, SAXO2, SKA2, SMYD3, SOX4, SRP72

Column: NIHMS1554664-supplement-Sup_DataSet_5.xlsx-GO_AD-Unnamed_179
Caption: top of the list by performing an incremental enrichment analysis (Methods, see Supplementary Data 4–**5**)  Supplementary Data 5 Gene ontologies of brain disorder risk genes based on cMAGMA
Genes (19): APAF1, ASB17, EFNA5, EGFR, EGLN1, KLK5, LRRK2, NAP1L1, NAPEPLD, NETO1, OXTR, PCMT1, PDXP, PDZK1, RALGAPB, RREB1, THY1, TK1, TOPBP1

Column: NIHMS1554664-supplement-Sup_DataSet_5.xlsx-GO_AD-Unnamed_180
Caption: top of the list by performing an incremental enrichment analysis (Methods, see Supplementary Data 4–**5**)  Supplementary Data 5 Gene ontologies of brain disorder risk genes based on cMAGMA
Genes (19): CACNG2, CD300A, CHRNB3, CIB1, CXADR, DHX9, EDDM3A, H1-7, KCTD5, KIF19, MIA3, PDCD6, RGS19, RTP1, TNN, TRIM25, UCN, VCAM1, WNT1

Column: NIHMS1554664-supplement-Sup_DataSet_5.xlsx-GO_AD-Unnamed_181
Caption: top of the list by performing an incremental enrichment analysis (Methods, see Supplementary Data 4–**5**)  Supplementary Data 5 Gene ontologies of brain disorder risk genes based on cMAGMA
Genes (19): BATF, BMP4, CDK5R1, ELOC, FADD, IL6, INPP5J, LRAT, MYO18A, NT5C1B-RDH14, PAPPA, RASGRP1, SCARA5, SENP2, SMC6, SNTG1, STX3, TGFBI, TSPYL4

Column: NIHMS1554664-supplement-Sup_DataSet_5.xlsx-GO_AD-Unnamed_182
Caption: top of the list by performing an incremental enrichment analysis (Methods, see Supplementary Data 4–**5**)  Supplementary Data 5 Gene ontologies of brain disorder risk genes based on cMAGMA
Genes (19): AGAP5, CACNA1B, CAT, CENPP, CLDN1, IL10, KCNV2, KIT, LAMP1, MYO6, PAX8, POLR3D, PSG9, PSMA8, RAB8A, RFC4, THTPA, TIMM22, TMPO

Column: NIHMS1554664-supplement-Sup_DataSet_5.xlsx-GO_AD-Unnamed_183
Caption: top of the list by performing an incremental enrichment analysis (Methods, see Supplementary Data 4–**5**)  Supplementary Data 5 Gene ontologies of brain disorder risk genes based on cMAGMA
Genes (18): ADRA2C, ANKRD9, BICD2, BRAF, GHSR, H3-5, HTR3B, KCTD6, KLF4, MED1, MIEF2, MYO5A, RALGAPA1, SLBP, TGFBR2, TNIP2, TRIM25, TTC21A

Column: NIHMS1554664-supplement-Sup_DataSet_5.xlsx-GO_AD-Unnamed_184
Caption: top of the list by performing an incremental enrichment analysis (Methods, see Supplementary Data 4–**5**)  Supplementary Data 5 Gene ontologies of brain disorder risk genes based on cMAGMA
Genes (18): ATRIP, DAB2IP, FBXO32, H2AX, HPCA, MAPT, MLKL, MS4A2, MYH6, PCP2, PLA2G6, PRKCD, RPS27, RPSA, SEPTIN7, SIN3A, TNFRSF14, VASP

Column: NIHMS1554664-supplement-Sup_DataSet_5.xlsx-GO_AD-Unnamed_185
Caption: top of the list by performing an incremental enrichment analysis (Methods, see Supplementary Data 4–**5**)  Supplementary Data 5 Gene ontologies of brain disorder risk genes based on cMAGMA
Genes (18): A2M, CALD1, CDC40, FLRT3, ITGB1, KCNG4, MAFF, MUC15, MYO1C, NCK1, NOC2L, NPY, NPY5R, PRIMPOL, RGPD4, SCRIB, TLR4, WIPI2

Column: NIHMS1554664-supplement-Sup_DataSet_5.xlsx-GO_AD-Unnamed_186
Caption: top of the list by performing an incremental enrichment analysis (Methods, see Supplementary Data 4–**5**)  Supplementary Data 5 Gene ontologies of brain disorder risk genes based on cMAGMA
Genes (18): APOA2, CD1D, DLG2, DYNC1H1, DYNLRB2, GIPC1, H1-0, HSF1, IL15, KIF13B, LETM1, MUC17, ORC5, OVOL2, PIM1, RABEP2, RPS17, TRIM24

Column: NIHMS1554664-supplement-Sup_DataSet_5.xlsx-GO_AD-Unnamed_187
Caption: top of the list by performing an incremental enrichment analysis (Methods, see Supplementary Data 4–**5**)  Supplementary Data 5 Gene ontologies of brain disorder risk genes based on cMAGMA
Genes (18): ACVR1C, CACNA2D4, CD1C, ITGAM, JUN, MFF, MKKS, NSG1, OPA1, PSMD4, RIPK1, RPL35A, RXRA, STMN3, STOML2, TERT, TSPYL1, VAPB

Column: NIHMS1554664-supplement-Sup_DataSet_5.xlsx-GO_AD-Unnamed_188
Caption: top of the list by performing an incremental enrichment analysis (Methods, see Supplementary Data 4–**5**)  Supplementary Data 5 Gene ontologies of brain disorder risk genes based on cMAGMA
Genes (18): ACSL3, ARHGAP45, CACNA1C, CD14, CGAS, DCXR, FCER1G, HMGB1, HYAL3, LRRFIP1, PRC1, PSMB4, SRPRA, STXBP6, TCF15, TLR2, TOGARAM1, WRN

Column: NIHMS1554664-supplement-Sup_DataSet_5.xlsx-GO_AD-Unnamed_189
Caption: top of the list by performing an incremental enrichment analysis (Methods, see Supplementary Data 4–**5**)  Supplementary Data 5 Gene ontologies of brain disorder risk genes based on cMAGMA
Genes (17): AHNAK, ARRB1, CITED2, E2F7, EPOR, IFT54, KCNA6, NAE1, NMD3, PCK1, PDCD6IP, PRKCE, RGS7, TNFRSF13C, TRARG1, WNK4, XRCC6

Column: NIHMS1554664-supplement-Sup_DataSet_5.xlsx-GO_AD-Unnamed_190
Caption: top of the list by performing an incremental enrichment analysis (Methods, see Supplementary Data 4–**5**)  Supplementary Data 5 Gene ontologies of brain disorder risk genes based on cMAGMA
Genes (17): ARMC7, CIB1, CLDN4, CREBZF, DCTN1, EPS8, FBXL13, IPO4, KCNS3, LIF, NLGN1, PKNOX1, POLL, PTGER4, RASA3, SIRT5, WRN

Column: NIHMS1554664-supplement-Sup_DataSet_5.xlsx-GO_AD-Unnamed_191
Caption: top of the list by performing an incremental enrichment analysis (Methods, see Supplementary Data 4–**5**)  Supplementary Data 5 Gene ontologies of brain disorder risk genes based on cMAGMA
Genes (18): ADAM8, AGFG1, ARHGAP30, CDKN1A, EML6, FGG, GJB2, H2BC26, ICOSLG, IL1B, KCNG3, KRT17, MAP10, MAP2K5, MCM7, MTOR, PSMC2, RAB11B

Column: NIHMS1554664-supplement-Sup_DataSet_5.xlsx-GO_AD-Unnamed_192
Caption: top of the list by performing an incremental enrichment analysis (Methods, see Supplementary Data 4–**5**)  Supplementary Data 5 Gene ontologies of brain disorder risk genes based on cMAGMA
Genes (18): AGAP4, AIRE, BBS2, CASP7, CNIH2, CYP1B1, DDO, FAM111A, FBXO27, FGA, FMN1, KCND3, KCNJ1, NDUFA13, NUP62, PODXL, RAD54B, VASP

Column: NIHMS1554664-supplement-Sup_DataSet_5.xlsx-GO_AD-Unnamed_193
Caption: top of the list by performing an incremental enrichment analysis (Methods, see Supplementary Data 4–**5**)  Supplementary Data 5 Gene ontologies of brain disorder risk genes based on cMAGMA
Genes (18): ASB16, ATR, BLM, BMPR2, C15orf62, DYNLT2B, ENDOG, FGB, G3BP2, GRIA4, HOXD11, IL1B, JAML, MMP24, MYH4, PCLAF, PRND, SLC51B

Column: NIHMS1554664-supplement-Sup_DataSet_5.xlsx-GO_AD-Unnamed_194
Caption: top of the list by performing an incremental enrichment analysis (Methods, see Supplementary Data 4–**5**)  Supplementary Data 5 Gene ontologies of brain disorder risk genes based on cMAGMA
Genes (18): ANXA3, ARL2, CCNF, CD3G, CHP1, GPX4, H4C16, HOXD13, IFNB1, KTN1, LRRK2, MED1, MYO15B, PRNP, PSG5, RRM1, SSNA1, UTRN
